Paper: PMC6472094
Gene lists read by software from the paper's tables and supplementary files (Rummagene). Names were converted to human gene symbols, whatever the organism studied; row order is not kept.

Column: mmr-19-05-3989.nxml--Unnamed_1
Caption: and 663 downregulated genes. The top 10 up- and downregulated DEGs are listed in **Table III**  Top 20 differentially expressed genes in children with type 1 diabetesGene symbolCISHHLA-DRB4ZNF473NPCR2C13orf15ARHGAP25ACSL3IL23AHIVEP2SFRS2IPKIAA0319LHNRNPDNGLY1TAP2AOAHUCHL3PPP2R5EF13A1REPS1
Genes (19): ACSL3, AOAH, ARHGAP25, CISH, CR2, F13A1, HIVEP2, HLA-DRB4, HNRNPD, IL23A, KIAA0319L, NGLY1, PPP2R5E, REPS1, RGCC, SCAF11, TAP2, UCHL3, ZNF473
